Paper: PMC6320275
Source: Rummagene, which extracts columns of genes from supplementary tables. Genes are given as human symbols even where the study used another organism, and not in the table's order.

Column: v1.xml-Table_1-Symbol
Genes (36): ANXA1 AP3B2 CCL4 CCL5 CD1C CD2 CD24 CD247 CD3D CD3G CD8A CHN2 CTBP2 CX3CR1 CXCR6 DNTT GZMA GZMK GZMM HCK HOXB2 IGLL1 IL32 IL7R MYB NME5 NREP PDGFRA PTGER2 RAG1 SH2D1A SLC16A4 SOX4 TRA TYROBP WASF1
